Paper: PMC12330932
Source: Rummagene, which extracts columns of genes from supplementary tables. Genes are given as human symbols even where the study used another organism, and not in the table's order.

Column: MOL2-19-2212.nxml-Table_3-Gene
Genes (19): ANPEP, AXL, CEACAM1, CHD1, FN1, ITGA5, KRT20, KRT8, L1CAM, LGR5, LYZ, MMP14, MUC2, PAX6, SNAI2, SPON2, TBP, TFF3, VIM
